Source: Rummagene, which extracts columns of genes from supplementary tables. Genes are given as human symbols even where the study used another organism, and not in the table's order.

Genes (10): ABCG1 HMGCS1 MT1E MT1F MT1G MT1H MT1X MT2A SCD SLC39A10
Column: v1.xml-Table_1-Zn-management_Genes

Paper: PMC4501488
